Paper: PMC6615177 (part 2 of 2)
Gene lists read by software from the paper's tables and supplementary files (Rummagene). Names were converted to human gene symbols, whatever the organism studied; row order is not kept.

Column: 12864_2019_5940_MOESM4_ESM.xls-target_blast-IBV-UPregulated_0_05; 12864_2019_5940_MOESM1_ESM.xls-IBV-UPregulated_0_05-Name
Genes (890): PAK2, NUDT21, MTCH2, PPIL4, CD99, ADGRA3, HPSE2, FH, STX8, MDGA2, PTAFR, JMJD6, RGS3, QDPR, HIRA, LEPROT, RBL2, NR0B2, CCDC27, PLEKHM2, YTHDF3, AKAP17A, FZD1, OTC, RAB43, WASF2, WDFY1, RSRC2, SNAP91, BET1, NFKBIA, HOXC6, HSPA9, ZXDC, TAF15, TBC1D20, SNRPB, PHLPP1, HMGXB3, WASF3, RMDN1, SLF1, HRH4, SREK1, MINDY4, POLR2F, CCNI, MPV17L2, TPM3, RBM25, IDH2, APTX, PBRM1, PPCS, RNGTT, SEMA7A, ATP5F1E, GGA1, PLEKHD1, RPL26L1, MTOR, ACSBG2, TTC7B, MRPL50, BACE1, CPLX4, CEP85L, WNT3, ACO1, NFATC1, GNB1, CC2D1B, ARL6IP5, WARS1, HOOK1, SFSWAP, NIPAL3, SPP1, ANXA1, DAPK2, RRAS2, MTX2, ITGB5, NMNAT3, ACSL1, SKAP2, ZMYND8, PRDX6, GORASP2, RXFP3, GTF3C1, ATG4B, DNAJC18, KITLG, UQCRQ, UPK1B, BLMH, MMP1, MRPL20, PARD6G, NDUFAF2, MLX, RXYLT1, RALB, ENPP6, PBXIP1, ZNHIT3, CYB5A, FYN, DNAH9, CRY1, DCUN1D4, SMIM11, CSTB, DHX40, PIK3CB, BHLHE23, PDGFA, IL16, ACOD1, COPS7A, SYNGR3, ETFRF1, STOM, EMC6, TPT1, PRPF19, GMDS, ATP5MC3, TSLIG1, ATP5F1B, AFG2B, RAB5C, SERPINA4, LIPA, NUP37, MGAT5, NEMP1, PRR16, TMEM60, RHOH, PNRC1, NOXA1, MASTL, SRPK1, LGALS8, LGMN, PFKP, AMPH, CYTH4, MTHFD1, PHKA1, TNFAIP2, GPN3, INF2, CALML4, TRIM65, VCP, IRF1, JADE2, FBXW11, ABCD3, SELENOS, ANKS1B, EIF4A3, CROT, ACO2, DSP, PEX6, SIX3, PRKCQ, GJB3, MED28, SRP14, SLC25A46, MGAT2, SGCG, NBEA, RPS26, MORF4L1, ATMIN, STRADB, PM20D2, CILP, B3GNT9, CEBPZ, LCN8, MAP4, ANGPT4, RBL1, CD81, PKIG, KCNK17, AMN, NABP1, DLL1, ZBTB46, TPI1, IL1RAP, EVX1, IL4I1, METTL16, F10, FASTKD5, ERG, DTD1, SMC3, ASB14, HINT3, RPS3, RPL27, SH3GLB1, POLDIP3, MGAT3, KLF7, PSMC1, GFOD1, TMEM87A, PHB2, KIF2A, GRB2, RASSF5, DDX20, NCAPG, HSP90B1, DEF6, VAMP4, PSMB2, LMBRD2, RPS10, TUBB6, MDH1, ASTN2, TMEM86A, TXNL1, CMIP, CCT5, GIN1, CLPS, DNMT1, CABP1, MRPL58, DHX37, CRLF1, ATF4, TP53RK, TAF1, SLC25A43, GABARAPL1, TUBB2B, ABITRAM, WDR53, FGB, CD274, GMEB1, HPGDS, GPR18, ERH, PUM1, SETDB2, SSR1, MRPS22, DMRT1, TNFRSF18, PDE5A, CTNNA1, TERF2, TEX9, SELENOW, MEF2A, ARHGAP12, SRPX, SNX1, EMC3, CDC34, FAAH2, TTC19, CENPN, AMBRA1, SGCB, RNF10, HPSE, SFXN1, MAP3K15, LCK, AURKAIP1, ACTL6A, SETBP1, TSKU, RPL9, CLRN1, EPAS1, MDH2, PIKFYVE, ADIPOR1, TXNDC11, ICOS, RAC3, ZDHHC7, CTSA, REP15, ARHGAP39, MXD4, PSMB4, ITPR3, EGFL6, ZNF622, KIAA0040, TMEM101, ARRDC4, AMACR, PYCR3, HNRNPDL, EIF4A2, VDAC2, SCAI, SURF6, PLEKHO2, SNRPC, LMX1B, MADCAM1, ME1, PSMD3, CHRNA9, MCCC2, WBP2, SCRN2, RUNDC3B, UBE2W, CTSH, RAP2A, THOC2, UBTD2, BFAR, SRP54, INSIG1, EMC4, LETM2, NPTXR, SLC35B2, ADK, OLFML2A, ATP6V0C, DNAJB13, OTUD1, TMLHE, HIBADH, RELCH, RPL10A, HDLBP, UBXN2A, MEP1B, NPC2, IL34, PGRMC1, ATXN10, PLA2R1, CLTB, KLF10, CPQ, COPB2, TSR1, MSC, MTERF3, PDS5A, RPL35, NANOG, KLHL40, ECI1, COTL1, TOMM34, SPI1, COMMD3, RPUSD1, TRIM2, MEMO1, HSPH1, BTBD6, TMX2, TSNAX, RTN4IP1, STARD5, EDF1, ACOT11, COXFA4, RAB33A, NCEH1, TBL2, PDP1, RPS15A, SNN, NONO, SLC66A1, PIK3R5, RIC8A, SRSF1, NXNL1, FBP1, MRPL35, IL23R, MATN3, GPSM2, GPR137B, OGT, NEBL, BLOC1S2, PSMC5, RPL38, SLC75A1, SOD1, PDCD1LG2, HMGCS1, RHOB, ZNF593, EI24, AMPD1, EXOC6, MAOB, SH2B2, FAM3D, TNFAIP8, MCUR1, BEST3, PRR11, RIN3, CD69, SSBP3, LAMTOR3, GATA2, PARP14, ATAD1, MAP3K2, DHODH, TAF5L, LDAF1, CSTA, HHEX, ZNF319, ERP29, PHKA2, PHF2, LACTB2, TPP1, COL9A1, CIRBP, LSM14A, NHERF1, TMEM38A, DNAJC15, UBE2D1, CCT6A, CEPT1, NARF, MPHOSPH6, NFKB1, CYCS, SLC7A2, PLEKHA5, LZTS2, SLC44A1, VAMP3, UBE2Q2, SASH1, ADAM33, IDH3A, PDE7B, RMI1, ANKRD60, ERC2, GCN1, MX1, POLRMT, PLOD2, MKRN1, LSS, HS6ST1, LCP1, ATL2, TTC3, NDC1, ZC3H13, BRCC3, SOCS3, TMEM156, RCN2, TMEM231, CLMP, CD55, RPE, NF1, RPL36, NFE2L2, CERK, RACK1, TMEM50A, SLC13A3, MYL3, LIMA1, LRRC40, FXYD6, TRIM47, NFIB, CDK18, SUMF1, DNAJA1, ADAT2, SMYD4, HSPA8, COMMD9, CCNC, MRPL23, STEAP1, RPS8, ZNF142, TDRD5, KCMF1, MYL12A, PRAM1, NDUFB10, HDGF, SAT1, B2M, TMEM11, LHX5, SNX2, SMAD7, JMJD1C, STBD1, SNX21, DHRS7, ABHD5, CWF19L1, SLC16A3, RBM22, TFG, PIGT, TMEM181, CFL2, DUSP15, SPRED1, MRPL22, ATP6V1G3, UBR7, MLEC, PIGN, REEP6, RPS27L, CHST13, PHKG1, HINFP, NEK10, CDC50A, FAM20C, DNAH14, CCDC14, APCDD1, PEX11G, ITGB4, ARL6IP1, EIF2B2, PIK3IP1, PIK3AP1, PGM2, POR, RPS27A, ANTXR2, MATR3, CD48, LIG3, PTPRE, CPSF7, BAIAP2L1, TRMT6, CNPPD1, NRDC, BIN2, PHACTR1, MICU2, ACAD9, HNRNPH1, PSMB1, SRSF7, ALDH2, EPYC, USF1, VLDLR, SPTAN1, RHOBTB2, CFH, RPS2, ZBTB20, ANXA6, PRORP, ISLR2, YWHAQ, USP20, ZC3H12B, SLC25A5, TNFSF11, ATP7A, ANKRD2, CPA2, MLN, KIAA1614, SCN2A, POLR1E, JUN, CYFIP1, KDM2B, PITPNM1, NEMF, SUMO3, ZNF703, GPM6A, IGSF6, MAP7D3, GPNMB, SPCS1, NCKAP5, GPR52, SLC35A4, EXOC3, DNAL4, FASTKD4, M6PR, STX16, FNDC5, HTRA1, TTC27, CTTNBP2NL, BNIP3L, RPL21, NDUFS1, SLC23A2, FSTL5, GMFB, MTPN, CHRNB3, CHMP4B, ACOT8, CHST14, SGTA, PHPT1, TPO, BCO1, VPS26B, ACTB, DCXR, TAF13, SDK2, CHMP2A, RLF, PACS2, TRIP12, ELMO3, TMEM171, MYCBPAP, CYTH3, ABHD2, IMMT, ATP5F1A, TMEM183A, NSUN2, KBTBD4, PHLDA2, CAMK4, PSAP, TMEM59, GTF3A, ATP6V1B2, RUFY1, PCYOX1L, TNFRSF13B, MDFIC, GPR176, U2SURP, ARVCF, CYB5B, CASP8, SLC1A2, HADH, NTRK1, MNT, CS, CDCA4, LDHA, SLC6A11, ARHGEF10L, SZT2, NDUFA7, SETD7, TSC22D1, PABPC1, BRF2, AMZ1, C8G, CNTN3, LAMTOR5, HSP90AA1, EXOSC10, KIF6, B4GALT1, LACC1, FOXE3, HEXB, PSMB7, OTOR, KCNC2, SLC25A3, NDUFA8, UGT8, RAC2, ATP5MC1, AGBL4, ADAMTSL2, PDCD5, TF, MRPS25, RPL15, SCPEP1, PUSL1, RLIM, NFXL1, NPY1R, RNF38, PSMA6, MPP1, RUSC1, INTS8, FLI1, MAN1B1, DDX17, CLN5, TRAF1, ANKRD13A, EEIG1, SEC61G, CTSV, CRIP1, PPID, CHST8, H3-3B, TNFRSF21, NDUFB5, RBP7, SUSD6, RSPH1, PCM1, SGK2, CKLF, ARPC3, KBTBD11, PEX16, ASS1, MAFF, CREBBP, AP3B1, TMCC1, DENND4C, RAB11B, CMPK1, NAT9, KIAA2013, PARVB, UBE2E1, MIF, TMEM9B, LRP6, CCNE1, NEDD9, RAB32, NQO1, SPAG16, PPA1, ST6GAL1, TMBIM1, AGXT2, RPL22, UBR1, SNRPE, CITED4, ANGPTL4, HHIP, TRIM39, PRPF18, CLCN7, CAPN8, C4A, FUT5, MAFB, ARSA, POSTN, GUF1, TCF7L2, TTC7A, HSPA2, SAP18, MMD, ARF6, ANKRD44, NFAT5, XCR1, RAB33B, BEND6, SMAD3, DUSP7, TGM4, AP3M1, LCP2, RPS16, TXNL4A, NXNL2, STX18, EIF4H, ABCB6, MAP3K1, NUBP2, NNT, POLR2L, INHBA, PCNA, MON2, RCOR1, COX4I1, RAB29, YBX1, SAXO1, BHLHA15, LATS2, IL17C, ATPAF1, SLC12A4, SLC9A5, SRF, SYNGR2, CWC15, ALDH3A2, PPP1CC, LTA4H, NUP42, VMP1, RAB22A, DIS3, TNS1, TOMM20, PLEKHG4, SPPL2A, MRPL15, GSTK1, BLOC1S5, VWC2L, CACNA1G, MTDH, ZEB2, PFDN2, PPIB, SRSF4, NUS1, RAD18, TIA1, SLC22A3, DOCK11, UGP2, KDM4B, BTBD1, P2RX4, FLRT2, ZYG11B, GJA1, KCNJ2, RPL7L1, ARHGAP31, SUCLA2, PDGFB, CDC20, STARD10, TTLL10, HHIPL1, DNAH3, MRPL30, DOK5, CEP112, ELK3, SNX17, ISL1, ASH2L, CCND3, ZDHHC20, IL1B, AXIN1

Column: 12864_2019_5940_MOESM4_ESM.xls-target_blast-IBV-downregulated_0_05; 12864_2019_5940_MOESM1_ESM.xls-IBV-Downregulated_0_05-Name
Genes (609): IGF2BP3, EIF2AK4, CAPZB, TSC1, GBX1, ENTPD8, HOXD10, ATN1, ATOH7, SCML4, MBD3, MOSPD2, SPRED2, RGS4, FRY, LYPD6B, AKAP1, REST, DEPTOR, CDC20B, ENPP2, MMP2, SLC13A1, SPTBN5, ATL1, CCND1, STIL, GALNT17, GZMA, EFCAB11, NAA25, MYOM2, SDSL, FAM171B, RAG2, TRHDE, SCG3, CLIP4, ARHGEF16, NTRK2, MBNL2, ZBTB43, ZDHHC4, MAP3K5, TLK1, ZBTB44, HMG20B, AGBL3, TIPRL, TTC38, FMR1NB, FNDC1, GABBR2, BCL11A, AGTR1, NAGPA, CNOT8, ELP4, ETV1, GINS3, MBLAC2, FANCF, SPSB4, TMC6, SLK, FAM193B, F13A1, FAM107A, BEND4, XKR5, COQ6, SLC6A19, FAM110C, TRRAP, STAG2, FBXO43, ZDHHC1, ERICH6, TMC3, DPP10, DHRS11, PSEN1, LEMD3, CALHM2, NKX2-5, NWD2, TMEM120B, B3GAT1, DDI2, ALDH1A1, DRC1, SLITRK3, SFMBT2, PCDH9, EPHA10, TRIM55, GABRA2, ONECUT1, IFNGR1, CCDC122, CRYBG3, GPR155, VAT1L, SCRN3, DDX50, COX11, ZEB1, TRPM1, BMP5, PFKM, NCOA2, NOL9, RPH3A, LINGO2, PLXDC1, H1-8, CYB5R2, FRMD3, TMPRSS13, CCN4, SLCO1C1, MTCL1, GAREM1, CHRNA4, DYNLL1, RGS12, LRRC38, KCTD1, BMP6, CENPW, CLVS1, FMNL2, MAPT, TYW1, GPR6, BLVRA, CSF2RA, PLCXD1, INTS6L, BDKRB1, IL1R2, SPATA18, KLF13, KMT2E, ARHGEF10, TRAF5, PRKCI, KCNB2, PSEN2, ZNF451, KMT5B, DGCR6, ASB18, KLHDC3, NIPA1, KIF3A, ESR2, KCNE2, SHISA9, VRK2, GALNT7, TCP11L1, ATP10D, NSD1, MAMDC2, ZFAT, GRIK3, OGFR, MXD1, ZC3H7A, SLC16A8, MIPOL1, NPHS2, EXOSC2, AQP7, RNF146, B4GALNT3, BMAL1, TSNARE1, ALMS1, KBTBD13, THY1, RASSF9, NRIP3, ZNF618, POU2F1, GTPBP8, RARRES1, CDKL5, DYNLRB2, H1-0, COL4A5, DKK1, PDE8B, CNOT6L, NAPB, HNF4G, PBX1, RAB3C, GLIS3, RPS6KB1, B3GALT2, ABCB10, NRIP1, PITPNM3, MTHFSD, SFRP1, SFTPA1, TUBD1, DYM, INHBB, KLHL15, TBCD, ANKRD50, BAZ2B, ARMC3, SMARCAD1, MUC2, GEN1, AARS2, IFT122, PIAS2, ANKS1A, SPPL2B, SYT8, KLHL27, CLDN1, PRL, GABRG1, ARMC10, GIPC2, IGF1, ZNF804A, ATP5MK, SNAP47, ATP6V0E1, DHRS3, ATG3, RIBC2, MDGA1, NPNT, SGSM1, PAFAH1B1, CTNNBIP1, CCNE2, THSD7A, UNC79, DGKB, THPO, CRIPT, GLMN, HDX, TUBAL3, GPR143, F13B, NEK1, SIAH1, ZMAT4, ZNF750, SLC24A3, FAM117B, TLDC2, NPSR1, AMER2, TMEM213, UBN1, CYP7A1, PCYT2, ADGRF5, VSX1, CDH9, SPNS2, CHADL, KLHDC1, GRIN1, CERS3, VPS45, GCM2, RABL3, CYTIP, KANK3, TIPIN, VCF1, PLCD3, ASB12, ASPN, FADS2, SYNE2, BEGAIN, TANK, MIEF2, SLC26A6, MTCL2, MOV10L1, NFATC2, PPIC, ZRANB3, TMIGD1, HIPK2, GYPC, PCNP, PTPN13, KREMEN1, WDR70, CLDN20, CCDC13, IGFBP2, WDR75, GPRC5A, AMY2A, LTBP2, GATA6, ITGA3, TG, ZMIZ1, COMMD2, EPB41L2, ADAMTSL3, ZHX2, CLK1, DENND5A, SUMF2, NECAB1, CTNNA3, OSBPL3, FAF1, ACTA1, SLC4A10, ZCCHC7, KCTD10, ANKFN1, SPINK5, SYT7, IL31RA, ACAD11, LNX2, MOGAT2, IFT80, ARIH2, OLAH, IDO2, DNASE1, PPHLN1, RNF216, CLDN15, ITK, PLD4, KCNK1, MYOM3, GLCE, ARL4C, GHRHR, PPM1H, DOCK1, SHQ1, DYRK1A, TMPRSS5, NEK8, VANGL2, DTNA, COX18, CYP3A7, IYD, ZMYND11, MORC3, RBM11, TERT, CXCL12, GABRG3, DIMT1, EPB41L4B, NUDT19, USP15, USH1C, SPATA2, UBXN2B, BTC, XIRP1, NDFIP2, CTLA4, LEO1, TRANK1, IDE, ELF5, SCAPER, MYOZ1, RUFY2, ODAD4, PRPH2, ABL1, CRABP1, GRIA2, MAPK11, SLC35D3, STMN2, DCUN1D1, RALGAPA2, KLHL34, RPAP2, PCSK9, E2F7, SMOC1, FBXL7, SLN, DNAL1, BORA, GTF2H4, ZC3H6, POU2AF1, TBR1, SLCO2A1, PLA2G2A, RAB3B, LRRC47, SCN1A, HS6ST3, KIRREL1, SST, MIGA1, GNA11, ASB10, PPP2R3B, SLC37A3, BICC1, MRPS30, CACNA2D2, IGFBP7, SLC41A3, WNT2, USP35, ABLIM2, ELMOD2, PDCL2, NUP210L, UGGT2, EXOC6B, RNF20, HOXA13, SLAIN2, MINAR2, CFLAR, PEX3, NLE1, GJD4, TNFAIP3, NMS, TH, CHEK2, VRTN, TENM1, ADA2, MYRIP, CA12, TPBG, TECTB, ADGRG7, CALR3, SSTR1, ANGPTL7, ABCC9, DTHD1, NT5DC1, CIT, ABHD11, EFHB, USP31, PLAC9, TSSK2, PRKAA1, BTBD3, NKAP, CA7, PTCHD3, GHR, BNC2, CSDC2, EME1, ADRA2A, LAMB4, CLDND1, VPS26C, COL20A1, ADRA1A, NME7, SH2D4B, HS1BP3, SH2D3C, NXPH3, LMNB2, TTC6, NRXN3, GHRL, CBLN2, LRRC23, BPIFB4, NCAPH, KERA, EVC2, DLX5, FRAS1, ZNF800, KIF27, CYP46A1, KLHDC10, HEY1, COL26A1, WDR17, R3HCC1, TCTN3, PDE6H, PLEKHG1, SOX30, TMEM207, MCPH1, ARL14EPL, PPEF1, ANO3, FILIP1, RAD50, ALG8, RHD, DCTD, SLC7A1, ZNHIT6, SIN3A, PELI2, WDR37, THEMIS, IFT38, RHBDD1, LPIN2, KIF17, KCTD4, CAMK1G, RNFT2, PROM1, CHPF2, FBXO39, SOCS2, ZNF385D, SNX29, SHC4, PDZK1, PRKAA2, FERMT2, RFX7, FAM133B, SLC6A13, GRAP2, MAK, AMIGO3, MYEF2, NMT2, SNX20, LGR6, EN1, MAML2, HSPB7, POP1, NPHP4, ENTR1, ABCG8, TECRL, CCDC127, WFIKKN2, HERC1, ARSH, ACR, TTC9, WEE2, CPLX2, SMU1, MLF1, SOX1, SFXN2, TMPRSS9, ESS2, ELAVL2, DGKH, RNF152, PLCG1, CHCHD6, NAPEPLD, PCLO, PEX7, FABP6, TFDP1, RIT2, CHST4, KLHL29, KIAA0825, CBLB, RC3H1, SCD5, AGR3, PEX13, MRPS6, ARHGEF37, RSPH14, FOXB1, MAT1A, PRKN, MOGAT1, ZMYM2, POPDC1, PXYLP1, BCORL1, PDE10A, TMCO1

Column: 12864_2019_5940_MOESM4_ESM.xls-target_blast-IBV-UPregulated_0_01; 12864_2019_5940_MOESM1_ESM.xls-IBV-UPregulated_0_01-Name
Genes (250): NDUFAF2, VLDLR, SRF, ANKRD2, PRAM1, LRRC40, LMO7, ATP8A1, SMAD7, SCN2A, SMARCD1, ATP6V1G3, LGMN, KGD4, AP4S1, NEDD9, SOCS3, ABCB6, TSC22D1, KIAA1614, LIG3, CDCA4, HDGF, PCYOX1L, PEX16, AKAP17A, EPYC, PHF2, VDAC2, HSPA9, GJA1, CLRN1, GPM6A, NFKBIA, CEBPZ, DCXR, RPL9, CD274, PEX11G, GTF3C1, ARL6IP1, SELENOW, LDAF1, AMZ1, PBXIP1, PRPF18, B2M, FOXE3, CLPS, PIK3R5, PRR16, TRAK1, NUBP2, CALML4, MDH2, TPO, ACOT8, RMDN1, USF1, ZNF703, ADGRA3, KIF16B, TMEM59, TMEM181, RSRC2, MMD, FUT5, KIF2A, FASTKD4, EXOC3, UQCRC2, FYN, PHKA1, SLC35B2, H3-3B, CEP112, NAA30, ZDHHC7, NPC2, TFG, EMC4, PSMB7, OTC, LACC1, SNRPC, ANXA6, NFXL1, CITED4, TMEM183A, DHODH, IL34, SLC75A1, MEP1B, KCNAB2, RAC3, SETDB2, DCUN1D4, TSNAX, POSTN, MDGA2, CCNI, RNF38, RBP7, HFM1, PHF6, RHOBTB2, IRF1, ASTN2, MTPN, COPS7A, MYL3, NEMF, TUBB2B, TAF5L, LATS2, APCDD1, TERF2, SGTA, NOXA1, SPTAN1, MEMO1, METTL16, GPR52, GPN3, REP15, ATF4, SUMO3, SLC25A46, SCAI, UBXN2A, PDCD5, CASP8, PRPF19, B4GALT1, SRPX, SSR1, AP3M1, CCND3, HPSE2, FAAH2, HSPA2, KCNJ2, WBP2, JADE2, SYNGR2, INF2, MLEC, PSMC5, HPGDS, KIAA0040, PLEKHG4, CLCN7, NRDC, PCSK6, TAF1, LGALS8, LDHA, SLC16A3, PRDX6, ARSA, PLEKHO2, NUP37, PPP6R2, SERPINA4, RPL21, SMIM11, ABCD3, CIBAR1, MRPS22, IL23R, NPTXR, CTSA, FAM3D, CILP, KLF10, ZNF142, MDH1, ILKAP, SYNGR3, PDP1, AURKAIP1, RALB, PLEKHD1, GPR137B, XCR1, DLL1, GSTK1, PPA2, STX16, MADCAM1, PDS5A, RPL27, ASH2L, LZTS2, RELCH, DUSP7, CPSF7, ELK4, MEGF11, KBTBD4, RXFP3, MEF2A, MAFF, CWF19L1, RPL15, TTC7B, SGCD, ZC3H12B, PHB2, MIF, CREBBP, SH3GLB1, WDR53, DUSP15, ARPC3, ABHD5, RBL1, PIGT, SDK2, CYB5A, SLC9A5, ZNF593, BEST3, CYB5B, RPS16, EPAS1, HRH4, ATP6V0C, NFAT5, COMMD3, CDC50A, GPSM2, LCK, NUDT21, ZC3H13, ASB10, TMEM231, PIK3CB, ERH, GPR176, RUFY1, COQ3, TMEM38A, MNT, ARHGAP39, MATN3, GPC5, MKRN1, DNAL4, MAP4

Column: 12864_2019_5940_MOESM4_ESM.xls-target_blast-IBV-downregulated_0_01; 12864_2019_5940_MOESM1_ESM.xls-IBV-Downregulated_0_01-Name
Genes (185): KIRREL1, FANCF, PEX3, HEY1, FAM120B, TMC3, FMNL2, CYP3A7, TBC1D31, SCG3, HOXD10, SLC13A1, IL1R2, UBN1, GABBR2, PRKAA2, CRABP1, DGKH, NECAB1, DCP1B, SCN1A, TMEM213, SCRN3, FAM110C, NFATC2, DLX5, FBXO43, CALR3, ZNF618, BTC, ARL15, THY1, USP35, SOCS2, CLIP4, SYT8, CERS3, CACNA2D3, GRIK3, IFT80, MOSPD2, LINGO2, GHRL, ZMYM2, FASTKD1, REEP1, NLE1, AARS2, ADAMTSL3, TSHZ2, PLCXD1, HOXA13, AQP7, DYRK1A, ZNHIT6, CA12, SPINK5, SCD5, ARSH, VSTM2A, EPB41L4B, MIEF2, DTHD1, GLMN, WEE2, GALNT17, KMO, NMS, GABRG3, ARMC10, MTHFSD, NAGPA, NPHP4, PDZK1, KREMEN1, FRMD3, SLCO2A1, FRAS1, ITGA3, KCTD4, SMCR8, MRPS28, SNX29, ZNF750, PFKM, SLCO1C1, RUFY2, NOL9, ACTA1, EFCAB11, RALGPS1, SSTR1, ARHGEF10, ABHD11, TMPRSS13, CNOT8, USH1C, POP1, COX18, ZDHHC1, PDE8B, PPHLN1, HS1BP3, CYP39A1, CCN4, HNF4G, NPNT, ELMOD2, CLVS1, FBXW7, DDX50, SPPL2B, DENND2A, CALHM2, PLD4, OSBPL3, OSMR, SLN, MIGA1, INTS6L, POPDC1, ANKFN1, NUP210L, ITK, IGF2BP3, NCAM2, PIAS2, SLC37A3, SPNS2, EXOC6B, SH2D3C, GAREM1, SNAP47, BMP6, GRIN1, B4GALNT3, OGFR, ZMIZ1, PPP2R3B, DRC1, GTF2H4, UNC79, RGS12, FERMT2, CYP46A1, HORMAD2, DNAL1, CCND1, UBXN2B, MAML2, DCDC2B, PCDH9, MMAB, BCL11A, RNF20, SLC16A8, TUBD1, ABCB10, FRY, BTBD3, DKK1, CDKL5, GPR6, IDO2, PPEF1, MTCL2, ATP5MK, SEC16A, LAMB4, PCNP, VSX1, TMEM207, DOK6, GIPC2, LARP7, CCDC127, ODAD2, ADA2, GATA6, LPIN2, H1-0, CTLA4, NME7, TRAF5, RARRES1

Column: 12864_2019_5940_MOESM4_ESM.xls-target_blast-BLAST_RESULTS
Genes (95): GMEB1, SETD7, NFXL1, YBX1, SKAP2, ZXDC, PYCR3, RNGTT, TSKU, HDLBP, BEND6, CYB5B, SMAD7, PRKCQ, PIK3IP1, TMEM87A, NFATC1, PLA2R1, CTTNBP2NL, SLC44A1, PDCD1LG2, ARHGAP12, SETBP1, HNRNPH1, EI24, NPC2, WDFY1, ZBTB46, ARHGAP31, TMLHE, ATMIN, RBM25, ZMYND8, PLEKHO2, TCF7L2, YWHAQ, ZYG11B, PDE7B, RALB, FNDC5, UPK1B, ERG, RELCH, MON2, MRPS25, DCUN1D4, YTHDF3, PLEKHA5, DENND4C, SRSF1, NBEA, LACC1, UBE2W, APCDD1, MAP7D3, ANKRD44, ANKRD60, SNX2, MATN3, SLC35A4, NF1, PHF2, RRAS2, TMEM231, CLRN1, PLEKHM2, SLC22A3, RAB22A, BNIP3L, RPS27L, ABHD2, MAP3K1, TEX9, PGM2, CALML4, GMFB, PTAFR, RIN3, MLEC, ACSL1, KCNC2, ABCD3, INSIG1, PDGFA, ZEB2, UGP2, RAP2A, PIKFYVE, VLDLR, NFIB, FXYD6, KCNJ2, NOXA1, NR0B2, PDS5A

Column: 12864_2019_5940_MOESM4_ESM.xls-target_blast-Unnamed_12
Genes (29): SMARCD1, CLRN1, DCUN1D4, NFXL1, SGCD, SMAD7, KCNJ2, RALB, NAA30, CYB5B, ABCD3, MLEC, PHF6, NPC2, VLDLR, PHF2, TRAK1, PDS5A, APCDD1, MATN3, NOXA1, KIF16B, GPC5, LACC1, CALML4, ATP8A1, RELCH, PLEKHO2, TMEM231

Column: 12864_2019_5940_MOESM10_ESM.xls-Sheet1-Unnamed_2
Caption: by CEBPA. Thus, we constructed the network to link CEBPA-miR-1772-ROR1 (Fig. 6b, Additional file **10**)  Selected TF-miRNA-mRNA loops. (XLS 22 kb)
Genes (50): NFIB, BMP3, NFIA, DNAJA2, PITX2, BMPR2, SKI, KLF6, RALGPS2, CBX4, STK40, BCL11A, CEBPA, SPRY2, MBNL1, MBLAC2, ACVR2A, GLCCI1, PI15, SOX5, RBM25, RMND5A, YAP1, PDGFA, CLSTN1, SLC10A7, UBE2D3, PHF14, MBNL3, UGP2, MYL10, HMGN2, VAV3, TRIB2, GABRA1, PTCH1, COL4A1, DHCR24, PELI1, WWP1, ANAPC10, ERG, YOD1, SATB1, TNKS, ITGA9, CHD7, MON2, PDCD4, HIPK3

Column: 12864_2019_Article_5940.nxml--Gene
Caption: To validate the mRNA, microRNA, and lncRNA microarray results, we subjected **1**  QRT-PCR primers used in verification of microarrays resultsGAPDHLeukocyte transendothelial migrationITKNFATC2PIK3R5PLCG2CXCL12ZAP70MYL12ACLDN1VCAM1MLLT4THY1IL6NCF2
Genes (14): CLDN1, GAPDH, IL6, CXCL12, PIK3R5, THY1, VCAM1, NCF2, PLCG2, NFATC2, MYL12A, AFDN, ITK, ZAP70

Column: 12864_2019_5940_MOESM6_ESM.xls-IBV_cis_target-mRNA_symbol
Caption: Global lncRNA expression levels were evaluated in avian BMDCs stimulated with IBV, and 101 (2**6**)  The cis and trans target gene of differentially expressed lncRNAs in IBV-stimulated avian BMDCs. (XLS 517 kb)
Genes (25): POMT2, ADGRB1, KLHL34, OTOG, SIN3B, GOSR2, PLEKHA8, DLEC1, CLEC16A, OSBPL6, OAZ2, PRSS12, RPGR, NTNG2, ZNF462, HSF5, CTIF, RNF138, GPR87, SKA2, PRR14L, PRKG2, MANBAL, SLC4A10, PRCC

Column: 12864_2019_5940_MOESM6_ESM.xls-IBV-trans_target_RNAplex-mRNA_UTR3_symbol
Genes (155): MNT, IL34, NDUFAF2, PDP1, DKK1, HNF4G, MOSPD2, PFKM, CA12, NFAT5, POP1, NUBP2, CCDC127, COPS7A, GALNT17, ARSA, UBN1, TRAF5, ADA2, NRDC, ZNF593, METTL16, ARL6IP1, GRIN1, SLC9A5, PDS5A, SLC37A3, UBXN2B, ABHD5, SYNGR2, PCYOX1L, NPC2, TMEM213, FRAS1, POPDC1, PEX11G, USP35, TSC22D1, WDR53, PHKA1, BMP6, PDCD5, BCL11A, IGF2BP3, DNAL4, ANXA6, AKAP17A, RELCH, BEST3, CYB5A, TMEM38A, CLCN7, MMD, OSBPL3, ATP5MK, LGALS8, HDGF, BTC, INTS6L, FAAH2, RNF20, THY1, CNOT8, B4GALT1, RALB, CDC50A, CYP46A1, KBTBD4, VSX1, DLX5, CALML4, CDCA4, SERPINA4, MEF2A, EXOC3, GATA6, AARS2, LDHA, MIF, LIG3, TMEM207, DCP1B, SRF, DNAL1, ILKAP, SUMO3, ELK4, SNAP47, HS1BP3, ZNHIT6, STX16, KCNJ2, ASTN2, MIEF2, ATP6V0C, CDKL5, KIF2A, SCN1A, TUBB2B, ABCD3, NPHP4, DHODH, ADGRA3, SPPL2B, CCND3, APCDD1, ARPC3, DLL1, ASH2L, WBP2, TERF2, INF2, RHOBTB2, NAA30, TTC7B, MIGA1, UBXN2A, PHF6, PIK3CB, PLCXD1, RGS12, LGMN, RPL21, CYB5B, GTF2H4, ABCB6, NUP210L, NOL9, HEY1, PPEF1, SSR1, PIGT, KIAA0040, FASTKD4, RPS16, MAFF, PRPF18, LATS2, PRDX6, GABBR2, ACOT8, KIRREL1, CITED4, COX18, ERH, SYNGR3, MKRN1, DCUN1D4, SLCO2A1, MDH2, AMZ1, RPL15, TMEM183A, CTSA, SLC16A8

Column: 12864_2019_5940_MOESM6_ESM.xls-IBV_coexpression_network_m-SMCR7
Genes (45): KGD4, COX18, TMEM231, WEE2, PIAS2, ZNHIT6, MTHFSD, COMMD3, CTLA4, GSTK1, RUFY2, TSHZ2, LIG3, IGF2BP3, NAGPA, NME7, EFCAB11, CALR3, GPR6, IFT80, NOL9, AMZ1, PLEKHD1, PRKAA2, MAML2, ZNF618, HOXD10, HEY1, ABCB6, SERPINA4, CCN4, SLN, PBXIP1, ARL15, SEC16A, FRY, LACC1, MTCL2, TUBD1, PDZK1, SPPL2B, AURKAIP1, KCTD4, ANKRD2, DLX5
